Paper: PMC11657756
Gene lists read by software from the paper's tables and supplementary files (Rummagene). Names were converted to human gene symbols, whatever the organism studied; row order is not kept.

Column: 13287_2024_Article_4073.nxml-Table_2-Induced_gene
Genes (8): BDNF CDNF PSPN FGF20 TH HGF GDNF VEGFA
